Paper: PMC11170199
Source: Rummagene, which extracts columns of genes from supplementary tables. Genes are given as human symbols even where the study used another organism, and not in the table's order.

Column: mmc13.xlsx-clinvar_in_myo-Gene_name
Genes (53): AGL ARVCF ATP1A1 ATP1B1 ATP5MG BAG3 BTG2 CASQ2 CHRM2 CLIC2 CSRP3 DES ENO3 FGA FGFR2 FHL1 GATA6 GNB5 HAND2 HSPB1 LDB3 LPL MAP1LC3A MAPKAPK2 MDH2 MPP1 MT-ATP6 MT-CO1 MT-CO3 MT-CYB MT-ND3 MT-ND4 MT-ND5 MYBPC3 MYBPH MYH6 MYH7 MYL4 MYOZ2 NEURL1B NEXN NPPA PNOC POPDC1 PPP1R15B PRKAG2 PYGM RPL10 SMAD6 SPTAN1 TCAP TNNC1 UNC45B
